Paper: PMC12364617
Source: Rummagene, which extracts columns of genes from supplementary tables. Genes are given as human symbols even where the study used another organism, and not in the table's order.

Column: JCMM-29-e70699.nxml-TABLE_3-Antibodies
Genes (6): CD86, CD8A, FOXP3, IDO1, MRC1, VEGFA
